Paper: PMC8990467
Source: Rummagene, which extracts columns of genes from supplementary tables. Genes are given as human symbols even where the study used another organism, and not in the table's order.

Column: ijbsv18p2419.nxml--Characteristic
Caption: Table **1**  Summary details of some gene expression in colorectal cancer tissues by High-throughput analysisAgeGenderPathologyTP53KRASAPCPIK3CAAKT3EGFRBRAFImmunotherapy
Genes (7): AKT3, APC, BRAF, EGFR, KRAS, PIK3CA, TP53
